Gene lists read by software from the paper's tables and supplementary files (Rummagene). Names were converted to human gene symbols, whatever the organism studied; row order is not kept.

Genes (41): PATJ, CRPPA, EMB, GRM8, RIMS2, APP, PAX3, PDE4B, CARMIL1, GREB1L, PDLIM3, DISC1, RPH3A, PDE11A, ST18, TACR3, EYS, PCNT, TMEM132C, ANKS1B, TRPM3, SNCAIP, ADAMTS6, EYA1, CRCP, PRELID2, GAD1, UNC5D, EPHA3, PDE4D, ATP8A1, TENM3, CACNA1A, SLC8A1, EPHA7, FSTL5, SATB2, NDST3, ASTN2, CDH23, AS3MT
Column: 40478_2023_1521_MOESM2_ESM.xlsx-Sheet1-gene_name
Caption: Additional file 2: Supplementary Methods

Paper: PMC10007801
